Gene lists read by software from the paper's tables and supplementary files (Rummagene). Names were converted to human gene symbols, whatever the organism studied; row order is not kept.

Genes (8): C12orf57, C2, C3, C4A, C5, C6, C7, C9
Column: main.nxml-Table_1-Unnamed_0; mmc1.docx-3-Code; mmc1.docx-4-Species

Paper: PMC11403116
